Source: Rummagene, which extracts columns of genes from supplementary tables. Genes are given as human symbols even where the study used another organism, and not in the table's order.

Genes (19): FAU, RPS23, RPS21, HTR1E, RPS18, PSMD1, RPS29, RPS17, RPS13, RPS5, RPS26, RPS24, RPS28, RPS27, RPS20, RPS16, RPS19, RPS25, RPS15
Column: 13059_2022_2617_MOESM2_ESM.xlsx-Table_S3_-_Mouse_kidney_seq-Unnamed_2
Caption: different coding unit intra- and inter-individual single-nucleotide variants (SNVs) (Additional file 1; Additional file **2**)  Additional file 2. Supplementary tables S1-S14

Genes (10): TP53, ZNF398, GTF2H4, POLD3, STXBP1, ARHGEF7, IMMT, IL2RG, SRFBP1, DDX17
Column: 13059_2022_2617_MOESM2_ESM.xlsx-Table_S4_-_Mouse_muscle_seq-rRNA-seq
Caption: different coding unit intra- and inter-individual single-nucleotide variants (SNVs) (Additional file 1; Additional file **2**)  Additional file 2. Supplementary tables S1-S14

Paper: PMC8842540
